Paper: PMC4975467
Source: Rummagene, which extracts columns of genes from supplementary tables. Genes are given as human symbols even where the study used another organism, and not in the table's order.

Column: pgen.1006125.s006.xlsx-Supplementary_Table_S6-Unnamed_2
Caption: **S6 Table**  Summary of the 76 body mass index (BMI) and 65 type 2 diabetes (T2D) SNPs used in the Mendelian Randomisation analyses.GIANT (BMI) and DIAGRAM (T2D) betas were used as weights in the genetic risk scores. UK Biobank betas (SEs) and P-values are reported for inverse-normalised BMI and Chronotype; log-odds ratios (SEs) and P-values are reported for T2D.(XLSX)  Click here for additional data file
Genes (127): UBE2E3 CADM1 LINGO2 KCTD15 FHIT WFS1 GNAT2 ADCY5 SEC16B NOTCH2 PTBP2 SLC39A8 ZMIZ1 CDKAL1 BCL11A C2CD4A ZBED3 NAV1 BCAR1 AP3S2 PGPEP1 IRS1 THADA NRXN3 AGBL4 HMG20A SPRY2 RPTOR HHIP HNF4G JAZF1 CCND2 PRC1 DGKB TRIM66 SLC30A8 TMEM18 TP53INP1 HMGA2 LRP1B EHBP1 HNF4A IGF2BP2 CLIP1 RASA2 SCARB2 UBE2E2 PRKN KCNK3 ADCY3 VPS26A PEPD FPGT-TNNI3K MAP2K5 RALYL MTCH2 ZC3H4 GCK ERBB4 TLR4 CADM2 RABEP1 KAT8 NEGR1 DUSP8 MTNR1B ILRUN GRB14 OLFM4 MAEA BCDIN3D KCNQ1 KLHL42 NT5C2 HIP1 DMXL2 GLIS3 STXBP6 PSMD6 HIF1AN FOXO3 KLF14 GPRC5B ATP2A1 GNPDA2 TCF7L2 LMX1B HSD17B12 ZFAND6 POC5 ETV5 PPARG FTO CCDC171 ELAVL4 RARB ZFAND3 RMC1 SBK1 PRKD1 TLE4 BDNF EPB41L4B CILP2 GCC1 PROX1 RBMS1 GRID1 PTPRD NLRC3 GCKR ADAMTS9 TOMM40 GBE1 FUBP1 ANKRD55 TFAP2B SRR ANK1 TLE1 MTIF3 GIPR GRP MC4R KCNK16 QPCTL KCNJ11
